Paper: PMC10176263
Gene lists read by software from the paper's tables and supplementary files (Rummagene). Names were converted to human gene symbols, whatever the organism studied; row order is not kept.

Column: mmc3.xls-total-Unnamed_2
Caption: Multimedia component 3
Genes (52): SF3B5, PSMD11, PSMD13, PSMC2, RPL27A, ENO3, SNRPA1, SLC25A13, RBMX, SRSF1, RPL24, ALDOC, PHF5A, PRSS3, HNRNPA1, RPS3, PSMA1, RPS3A, PCBP1, BCAS2, RPS14, HNRNPA3, TPM4, ARG1, DDOST, RPL35, RPS4X, SNRPE, RPS25, YWHAQ, EIF4A3, SF3B1, PPIH, PSMA5, PSMA3, YWHAZ, YWHAH, SF3B3, ATP5F1B, RPS6, ANXA2, HADHB, YWHAE, PSMA7, ALYREF, JAK1, PSMC4, PSMB6, APOA1, YWHAB, ENO1, ALDOB

Column: mmc3.xls-splicesome-Unnamed_2
Caption: Multimedia component 3
Genes (15): HNRNPA1, HNRNPA3, SNRPA1, SF3B1, PHF5A, RBMX, SNRPE, SF3B5, EIF4A3, BCAS2, SF3B3, PCBP1, SRSF1, ALYREF, PPIH
